Paper: PMC4552077
Source: Rummagene, which extracts columns of genes from supplementary tables. Genes are given as human symbols even where the study used another organism, and not in the table's order.

Column: nihms708035.nxml--Human
Caption: potential drug targets. We identified 16 yeast genes that suppressed (PR)50 toxicity when deleted (**Table 2**)  List of yeast gene deletions that suppress (PR)50 toxicityDDX6–RRAGA / RRAGBNCLPFKPSGOL1WDR61DISL3L2TSR1SMARCD1UBR1ATP6V0BRAB6CARKD
Genes (11): UBR1, RAB6A, SKIC8, NUCLEOLIN, SMARCD1, ATP6V0B, PFKP, DDX6, TSR1, NAXD, SGO1
